Paper: PMC12656884
Gene lists read by software from the paper's tables and supplementary files (Rummagene). Names were converted to human gene symbols, whatever the organism studied; row order is not kept.

Column: viruses-17-01435.nxml-Table_7-Common_Name
Genes (94): L3MBTL3 BCHE PIM1 CNR1 CDK9 ADRA1D ASIC3 KIF11 FDFT1 HTR6 TBXAS1 CETP GBA2 SRD5A2 NOS3 ADRA2C HTR1F MGLL NR1D2 ACHE PTPN1 OPRK1 OGFRL1 HTR2C HTR2B PLA2G1B TACR1 SQLE ADRA1A HTR3A HTR1D HTR1B KDM1A GPR119 MAOB NOS1 FAAH KISS1R PPARA HTR1A CACNA1G SPHK1 HTR2A SRD5A1 NR1H3 AR CHRM1 OPRM1 CHAT ADRA2A SHH CYP19A1 CYP24A1 FYN LSS HTR7 DPP4 MAOA CYP17A1 DRD4 RET EGFR TRPV1 UTS2R DRD3 AKT2 OPRD1 PABPC1 DRD5 AKT1 ADORA3 NRP1 HSD11B2 EPHX2 NOS2 PIM2 SIGMAR1 EPHX1 PREP HRH4 OPRL1 HRH3 GBA1 SLC6A4 MPO DRD2 TERT NPC1L1 NR3C2 EBP DRD1 L3MBTL1 XIAP CYP2C9
